Paper: PMC9915647
Source: Rummagene, which extracts columns of genes from supplementary tables. Genes are given as human symbols even where the study used another organism, and not in the table's order.

Column: media-1.xlsx-Supplementary_Table_S1-Supplementary_Table_S1_HD_TF_accession_numbers_related_to_Figure_1B
Caption: displayed a deficiency in both cone and rod phototransduction genes at P21 (Figure 4B, **Supplementary Table 6**)  Supplementary Table S1. HD TF accession numbers (related to Figure 1B)Supplementary Table S2. Plasmids and primers for biochemistry experimentsSupplementary Table S3. Spec-seq ePWMs (related to Figures 1G, 1K, 1L, 1M, and S2I–S2L)Supplementary Table S4. DNA sequences for mutation knock-in mice generationSupplementary Table S5. CRX-dependent activated genes differentially expressed in at least one mutant mouse model (ordered as in Figure 3B)Supplementary Table S6. CRX-independent genes mis-regulated in CrxE80A mutants (ordered as in Figure S5C)Supplementary Table S7. CRX-independent genes mis-regulated in CrxK88N mutants (ordered as in Figure S5E)Supplementary Table S8. Annotation for phototransduction genes in Figure 4BSupplementary Table S9 Quantification and statistical analysis (related to Figures S3C and S5A)
Genes (8): OTX2, RAX, VSX2, HOXA13, PITX2, HOXD13, NKX2-5, VSX1
